Paper: PMC6718294
Source: Rummagene, which extracts columns of genes from supplementary tables. Genes are given as human symbols even where the study used another organism, and not in the table's order.

Column: v1.xml-Table_1-SCA; v1.xml-Table_3-SCA
Genes (18): AFG3L2 ATXN1 ATXN10 ATXN3 ATXN7 DAB1 FGF14 ITPR1 KCNC3 NOP56 PDYN PNPT1 PPP2R2B PRKCG TBP TGM6 TMEM240 TWNK

Column: v1.xml-Table_2-SCA; v1.xml-Table_4-SCA
Genes (5): CACNA1A EEF2 ELOVL4 SPTBN2 TTBK2

Column: v1.xml-Table_3-Gene
Genes (15): AFG3L2 ATXN1 ATXN10 ATXN2 ATXN3 ATXN7 FGF14 KCNC3 KCND3 NOP56 PDYN PPP2R2B PRKCG TBP TGM6

Column: v1.xml-Table_4-Gene
Genes (5): BEAN1 CACNA1A ITPR1 SPTBN2 TTBK2
